Paper: PMC7906987 (part 2 of 2)
Gene lists read by software from the paper's tables and supplementary files (Rummagene). Names were converted to human gene symbols, whatever the organism studied; row order is not kept.

Column: Table_1.XLSX-S_Table_11-Unnamed_1; Table_1.XLSX-S_Table_11-Unnamed_5; Table_1.XLSX-S_Table_11-Unnamed_9; Table_1.XLSX-S_Table_11-Unnamed_13
Caption: change disease (MCD) were obtained from Nephroseq (https://www.nephroseq.org/) and PubMed and downloaded from GEO (**Supplementary Table 1**)  Click here for additional data file
Genes (44): ACTN1 ANXA2 ARPC1B AVPI1 C1QA C1QB CASP1 CCL5 CD53 COL1A2 COL3A1 CTSS CXCL6 DNMT3L FCER1G FSTL1 HCLS1 HLA-DMB HLA-DPA1 ITGB2 KLRB1 LAPTM5 LOXL1 LY86 LYZ MARCKS MARCKSL1 MMP7 MNDA NCF2 PAPSS1 PDLIM1 PLAC8 PSMB8 RNASE6 SERPINE2 SPARC SRGN STRA6 THBS2 TIMP1 TNFAIP8 TYROBP WFDC2

Column: Table_1.XLSX-S_Table_11-Unnamed_2; Table_1.XLSX-S_Table_11-Unnamed_6; Table_1.XLSX-S_Table_11-Unnamed_10; Table_1.XLSX-S_Table_11-Unnamed_14
Caption: change disease (MCD) were obtained from Nephroseq (https://www.nephroseq.org/) and PubMed and downloaded from GEO (**Supplementary Table 1**)  Click here for additional data file
Genes (29): ACTN1 ALOX5 ARL4C ARPC1B BIRC3 C1QB CD14 CD163 CD48 COL1A2 COL6A2 COL6A3 CXCL6 DOCK2 GHR GNA15 HCK IGSF6 IRF8 LAPTM5 LCK LTB LYPD1 PEX19 TGFBI TNFAIP8 TNFRSF1B TYROBP WIPF1

Column: Table_1.XLSX-S_Table_12-S_Table_12_-_Sec_merge_pair59; Table_1.XLSX-S_Table_12-Unnamed_1
Caption: change disease (MCD) were obtained from Nephroseq (https://www.nephroseq.org/) and PubMed and downloaded from GEO (**Supplementary Table 1**)  Click here for additional data file
Genes (25): ANXA2 C1QA C1QB CCL5 CD14 CD163 COL1A2 COL3A1 COL6A2 COL6A3 CXCL6 FSTL1 GHR LOXL1 LY86 LYZ MMP7 RNASE6 SERPINE2 SPARC TGFBI THBS2 TIMP1 TNFRSF1B WFDC2
